Paper: PMC7205035 (part 1 of 3)
Gene lists read by software from the paper's tables and supplementary files (Rummagene). Names were converted to human gene symbols, whatever the organism studied; row order is not kept.

Column: DataSheet_1.xlsx-Sheet1-ADCY8
Caption: control the temporary maintenance, proliferation, and migration of OPC, beneficial for oligodendrogenesis and re-myelination (**Data Sheet 1**)  This file contains a list of all the potentially interacted genes of our identified calcium-related proteins with traced manual corrections and how many times each gene presented (specifically for genes that are interacted with more than one from the identified calcium-related proteins). As the data is generated and summarized across various databases and considering that at least a total of 2-3% gene set differences between human and rodent, the manual corrections are inevitable  Click here for additional data file
Genes (118): APEX1 ASTN1 ATP2B2 C1QA CABP4 CACNA1A CACNA1B CACYBP CADPS CADPS2 CALM1 CALM2 CALM3 CAMK2A CAMK4 CAMSAP1 CAPN2 CCL3 CDH1 CDH13 CDH2 CDH23 CDHR1 CHP1 CIB1 CLN3 CPNE1 CPNE5 CTNNB1 DAG1 DAXX DLG4 DNAJC5 DOC2A ENO2 GRM4 GRM7 HMGB1 HPCA ITPR1 KCNB1 KCNIP3 KCNMA1 KIF1B LAMA1 LIN7A LIN7B LIN7C LRP2 LRP6 LRRK2 MDK MYO10 MYO1C MYO1D MYO5A MYOC NCS1 NEUROD2 NLGN1 NPTX2 NRXN1 NSMF PAFAH1B1 PAK1 PCDH15 PCDH8 PCDHA4 PCDHA7 PCDHB6 PCDHB8 PCDHGA4 PCLO PDYN PICK1 PINK1 PPP5C PRKCA PRKCG PRKN PRRT2 PTK2B RAC3 RASGRF1 RORA RPH3A S100A1 S100A4 S100A9 SHH SLC9A1 SMARCA4 SNAP25 SNAPIN SNCG SNTA1 SNTB2 SPHK1 SRCIN1 SS18L1 STAC STMN2 STX1A SV2A SV2C SYN1 SYN2 SYT1 SYT4 SYT5 SYT7 TNR TPM3 TRPM7 UNC13A VAMP2 VLDLR WFS1

Column: DataSheet_1.xlsx-Sheet2-Unnamed_0
Genes (2392): A2M A4GALT AAK1 AAMP AANAT AAR2 AARD AARS1 AARS2 AASDHPPT AASS AATF ABCA1 ABCA2 ABCA4 ABCB7 ABCB9 ABCC10 ABCC2 ABCC4 ABCD1 ABCD3 ABCD4 ABCE1 ABCF1 ABCF2 ABCF3 ABCG5 ABHD10 ABHD14A ABHD17B ABHD5 ABHD6 ABI1 ABI2 ABI3 ABL1 ABL2 ABLIM1 ABLIM2 ABLIM3 ABR ABT1 ABTB3 ACAA2 ACACA ACAD11 ACAD9 ACADSB ACADVL ACAN ACAT1 ACBD3 ACD ACE ACER1 ACER2 ACER3 ACHE ACIN1 ACKR2 ACLY ACO1 ACO2 ACOT7 ACOT9 ACOX1 ACP1 ACP3 ACP4 ACSL1 ACSL3 ACSL4 ACSL5 ACTA1 ACTA2 ACTB ACTBL2 ACTC1 ACTG1 ACTG2 ACTL6A ACTL6B ACTN1 ACTN2 ACTN3 ACTN4 ACTR10 ACTR1A ACTR1B ACTR2 ACTR3 ACTRT2 ACVR2A ACVR2B ADAM17 ADAM20 ADAM22 ADAM33 ADAM7 ADAM9 ADAMTS1 ADAMTS12 ADAMTS4 ADAMTS6 ADCK5 ADCY3 ADCY5 ADCY6 ADCY9 ADD1 ADD2 ADD3 ADGRA1 ADGRB1 ADGRB2 ADGRB3 ADGRL1 ADGRV1 ADH5 ADIPOQ ADIPOR1 ADNP ADORA1 ADRA1A ADRA1B ADRA1D ADRA2A ADRA2B ADRB1 ADRB2 ADRM1 ADSL ADSS2 AEBP2 AFAP1 AFDN AFF4 AFG3L2 AGAP1 AGAP2 AGBL5 AGER AGFG1 AGGF1 AGK AGL AGO1 AGO2 AGO3 AGPAT5 AGPS AGR2 AGR3 AGRN AGTR2 AGTRAP AHCTF1 AHCY AHCYL1 AHDC1 AHI1 AHNAK AHR AHSA1 AHSG AIF1L AIFM1 AIG1 AIM2 AIMP1 AIMP2 AIPL1 AIRE AJAP1 AK1 AK2 AK4 AK6 AK8 AKAP12 AKAP13 AKAP5 AKAP8 AKAP9 AKR1A1 AKR1B1 AKR1B15 AKR7A2 AKT1 AKT1S1 AKT2 ALAD ALB ALDH18A1 ALDH1B1 ALDH2 ALDH5A1 ALDH6A1 ALDH7A1 ALDH8A1 ALDH9A1 ALDOA ALDOC ALG10 ALG11 ALG2 ALG8 ALKBH8 ALOX12B ALOX15B ALS2 ALX3 ALYREF AMBN AMBRA1 AMER1 AMFR AMIGO1 AMIGO2 AMMECR1 AMN AMOT AMOTL1 AMOTL2 AMPD2 AMPH AMY2B ANAPC1 ANAPC10 ANAPC13 ANG ANGPTL4 ANK2 ANK3 ANKFY1 ANKLE2 ANKRA2 ANKRD17 ANKRD22 ANKRD24 ANKRD28 ANKRD35 ANKRD36B ANKRD46 ANKRD52 ANKS1A ANKS1B ANKS4B ANLN ANP32A ANP32B ANP32E ANTXR1 ANTXR2 ANXA1 ANXA10 ANXA11 ANXA2 ANXA3 ANXA4 ANXA5 ANXA6 ANXA7 AOC3 AOPEP AP1B1 AP1G1 AP1G2 AP1M1 AP1S1 AP2A1 AP2A2 AP2B1 AP2M1 AP2S1 AP3B1 AP3B2 AP3D1 AP3M1 AP3M2 AP3S1 AP3S2 AP4E1 AP4S1 APBA1 APBA2 APBB1 APC APC2 APEH APEX1 APEX2 APH1A API5 APLP1 APLP2 APOA1 APOA2 APOA4 APOB APOC1 APOC3 APOD APOE APOH APOL2 APOL3 APP APPBP2 APPL1 APPL2 APRT APTX AQP11 AQP2 AQP3 AQP6 AR ARAF ARAP2 ARC ARCN1 AREG ARF1 ARF3 ARF4 ARF5 ARF6 ARFGAP1 ARFGAP2 ARFGEF1 ARFGEF2 ARFIP1 ARFIP2 ARG1 ARGLU1 ARHGAP1 ARHGAP10 ARHGAP11A ARHGAP15 ARHGAP18 ARHGAP19 ARHGAP21 ARHGAP22 ARHGAP23 ARHGAP26 ARHGAP29 ARHGAP32 ARHGAP35 ARHGAP5 ARHGAP8 ARHGDIA ARHGDIB ARHGDIG ARHGEF12 ARHGEF15 ARHGEF16 ARHGEF17 ARHGEF2 ARHGEF26 ARHGEF3 ARHGEF4 ARHGEF5 ARHGEF6 ARHGEF7 ARID1A ARID1B ARID2 ARID4B ARID5A ARIH1 ARIH2 ARL1 ARL10 ARL13B ARL15 ARL2 ARL3 ARL6 ARL6IP1 ARLN ARMC1 ARMC6 ARMC8 ARMCX1 ARMCX3 ARNT ARPC1A ARPC1B ARPC2 ARPC3 ARPC4 ARPC4-TTLL3 ARPC5 ARPC5L ARPIN ARRB1 ARRB2 ARSA ARVCF ASAH1 ASAH2 ASAP1 ASAP2 ASB1 ASB10 ASB12 ASB2 ASB3 ASB5 ASB6 ASB9 ASCC3 ASCL1 ASCL2 ASF1A ASH2L ASIC1 ASIC2 ASIC3 ASNS ASPH ASPHD1 ASPM ASPSCR1 ASRGL1 ATAD1 ATAD3A ATAD3B ATF1 ATF2 ATF3 ATF6 ATF7IP ATG16L1 ATG3 ATG4A ATG5 ATG7 ATG9A ATIC ATL2 ATM ATN1 ATOH7 ATOSB ATP11A ATP11B ATP13A1 ATP13A2 ATP1A1 ATP1A2 ATP1A3 ATP1B1 ATP1B2 ATP2A1 ATP2A2 ATP2B1 ATP2B2 ATP2B3 ATP2B4 ATP4A ATP5F1A ATP5F1B ATP5F1C ATP5F1D ATP5IF1 ATP5ME ATP5MF ATP5MG ATP5PB ATP5PO ATP6AP1 ATP6AP2 ATP6V0A1 ATP6V0B ATP6V0C ATP6V0D1 ATP6V1A ATP6V1B1 ATP6V1B2 ATP6V1C2 ATP6V1E1 ATP8A1 ATP9A ATRX ATXN1 ATXN10 ATXN1L ATXN2 ATXN2L ATXN3 ATXN7 ATXN7L3 ATXN7L3B AUP1 AURKA AURKB AURKC AUTS2 AVIL AVP AVPI1 AVPR1A AVPR1B AXIN1 AXIN2 AZGP1 B3GALNT2 B3GALT2 B3GAT3 B3GNT2 B4GALT1 B9D1 BACC1 BACE2 BACH1 BAD BAG1 BAG2 BAG3 BAG4 BAG5 BAG6 BAHD1 BAIAP2 BAIAP2L1 BAK1 BAMBI BANK1 BAP1 BASP1 BATF3 BAX BAZ1B BBOX1 BBS2 BBS7 BBX BCAN BCAP31 BCAR1 BCAR3 BCAS2 BCAS4 BCCIP BCKDHA BCKDHB BCKDK BCL2 BCL2L1 BCL2L14 BCL2L2 BCL3 BCL6 BCL7A BCL7B BCL7C BCL9 BCL9L BCLAF1 BCOR BDNF BECN1 BEGAIN BEST1 BEST4 BET1 BEX1 BEX2 BEX3 BFSP1 BFSP2 BHLHE41 BICD2 BICRA BICRAL BID BIK BIN1 BIN2 BIN3 BIRC3 BIRC5 BLID BLK BLM BLMH BLNK BLOC1S1 BLOC1S2 BLOC1S3 BLOC1S4 BLOC1S5 BLOC1S6 BMAL1 BMERB1 BMF BMI1 BMP2K BMP8A BMPR1A BMPR1B BMPR2 BMX BNC1 BNIP1 BNIP2 BNIP3 BNIPL BOC BOD1L1 BOLA2 BOLA3 BOP1 BORCS5 BORCS6 BORCS7 BORCS8 BPGM BPHL BPIFB3 BPNT1 BRCA1 BRCA2 BRCC3 BRD1 BRD2 BRD4 BRD7 BRD9 BRF2 BRINP1 BRINP2 BRIX1 BRK1 BRMS1L BRSK1 BRWD1 BSG BSN BSPRY BST2 BTBD6 BTBD9 BTC BTD BTF3 BTG2 BTG3 BTN2A2 BTRC BUB1 BUB1B BUB3 BUD31 BYSL BZW1 BZW2 C11orf65 C17orf67 C17orf78 C19orf38 C1QB C1QBP C1QC C1QTNF1 C1QTNF2 C1R C1S C1orf116 C1orf198 C1orf216 C1orf35 C1orf52 C1orf87 C1orf94 C2 C20orf202 C2CD2L C2CD4C C2CD5 C3AR1 C4A C4B C4orf46 C6orf132 C6orf15 C8orf33 C9orf72 CA12 CA2 CA8 CA9 CABIN1 CABP1 CABP4 CACHD1 CACNA1A CACNA1B CACNA1C CACNA1D CACNA1E CACNA1F CACNA1S CACNA2D1 CACNA2D2 CACNA2D3 CACNA2D4 CACNB1 CACNB2 CACNB3 CACNB4 CACNG2 CACNG3 CACNG4 CACNG7 CACNG8 CACYBP CAD CADM1 CADM3 CADPS CALB2 CALCA CALCB CALCOCO1 CALCOCO2 CALD1 CALM1 CALM2 CALM3 CALML3 CALML4 CALML5 CALR CALU CAMK1 CAMK1D CAMK2A CAMK2B CAMK2D CAMK2G CAMK4 CAMKK1 CAMKK2 CAMLG CAMP CAMTA2 CAND1 CANT1 CANX CAP1 CAPG CAPN1 CAPN2 CAPNS1 CAPNS2 CAPRIN1 CAPRIN2 CAPS CAPZA1 CAPZA2 CAPZB CARD10 CARD9 CARM1 CASK CASKIN1 CASKIN2 CASP10 CASP12 CASP14 CASP3 CASP8 CASQ2 CASR CASS4 CAST CAT CATSPER1 CATSPER4 CATSPERB CATSPERD CAV1 CAV2 CAV3 CAVIN1 CAVIN3 CBFB CBL CBLB CBLL1 CBLN1 CBR1 CBS CBX1 CBX3 CBX4 CBX5 CBX8 CBY1 CC2D1A CCAR1 CCAR2 CCDC102B CCDC107 CCDC120 CCDC124 CCDC125 CCDC127 CCDC14 CCDC146 CCDC15 CCDC22 CCDC28A CCDC28B CCDC32 CCDC43 CCDC47 CCDC59 CCDC6 CCDC77 CCDC8 CCDC85A CCDC85C CCDC86 CCDC90B CCHCR1 CCL21 CCL3L3 CCL4 CCL5 CCM2L CCN2 CCNA1 CCNA2 CCNB1 CCNB2 CCNC CCND1 CCND2 CCND3 CCNDBP1 CCNE1 CCNG2 CCNH CCNL2 CCNYL1 CCR1 CCR2 CCR3 CCR4 CCR5 CCR6 CCS CCSAP CCSER2 CCT2 CCT3 CCT4 CCT5 CCT6A CCT7 CCT8 CD109 CD151 CD160 CD163 CD177 CD2 CD247 CD27 CD2AP CD2BP2 CD33 CD36 CD3E CD44 CD46 CD47 CD5 CD53 CD69 CD79A CD79B CD81 CD83 CD8A CD9 CD99 CD99L2 CDA CDC123 CDC14B CDC16 CDC20 CDC23 CDC25A CDC25C CDC27 CDC34 CDC37 CDC37L1 CDC42 CDC42BPA CDC42BPB CDC42EP1 CDC42EP2 CDC42EP3 CDC42EP4 CDC45 CDC5L CDC73 CDCA3 CDCA4 CDCA7L CDCA8 CDH1 CDH10 CDH11 CDH15 CDH18 CDH2 CDH23 CDH3 CDH4 CDH5 CDH6 CDH7 CDH8 CDH9 CDIPT CDK1 CDK11A CDK11B CDK12 CDK15 CDK17 CDK18 CDK19 CDK2 CDK20 CDK2AP1 CDK4 CDK5 CDK5R1 CDK5R2 CDK5RAP2 CDK6 CDK7 CDK8 CDK9 CDKL3 CDKL5 CDKN1A CDKN2A CDKN2B CDKN2D CDON CDR2 CDRT15 CDS2 CDSN CDX2 CDYL CEACAM21 CEACAM6 CEBPA CEBPB CEBPD CEBPG CELF1 CELSR1 CENPB CENPC CENPE CENPF CENPH CENPK CENPM CEP104 CEP120 CEP128 CEP135 CEP152 CEP162 CEP170 CEP19 CEP192 CEP20 CEP290 CEP295 CEP44 CEP55 CEP57L1 CEP63 CEP70 CEP72 CEP76 CEP89 CEP95 CERKL CERS2 CERS6 CETN1 CETN3 CFAP20 CFAP298 CFAP36 CFAP54 CFAP61 CFAP65 CFAP69 CFAP74 CFL1 CFL2 CFLAR CFTR CGB3 CGGBP1 CGN CHAF1A CHCHD3 CHD1 CHD1L CHD3 CHD4 CHD5 CHD6 CHD7 CHD8 CHD9 CHEK1 CHEK2 CHERP CHFR CHGA CHGB CHID1 CHMP1B CHMP2A CHMP2B CHMP3 CHMP4A CHMP4B CHMP5 CHORDC1 CHP1 CHP2 CHPF CHPT1 CHRD CHRM1 CHRM3 CHRM4 CHRNB1 CHST9 CHSY1 CHSY3 CHTOP CHUK CHURC1 CIAO1 CIAO2B CIAPIN1 CIB1 CIC CIDEA CIITA CIP2A CIRBP CISD1 CISD2 CISH CIT CITED1 CKAP2 CKAP4 CKAP5 CKB CKLF CKM CKMT1A CKMT1B CKS1B CLASP1 CLASP2 CLCN5 CLCNKB CLDN18 CLDN7 CLEC1A CLEC2D CLEC4F CLGN CLIC1 CLIC4 CLINT1 CLIP1 CLIP4 CLK1 CLK2 CLK3 CLMN CLN3 CLN5 CLN6 CLN8 CLNS1A CLOCK CLPB CLPP CLPX CLRN1 CLSTN1 CLTA CLTB CLTC CLTCL1 CLU CLUH CLVS2 CMA1 CMAS CMKLR1 CMPK1 CMSS1 CMTM7 CMTR1 CMYA5 CNBP CNEP1R1 CNGA1 CNGA4 CNGB1 CNIH2 CNIH3 CNKSR2 CNKSR3 CNN2 CNN3 CNNM1 CNOT1 CNOT2 CNOT3 CNOT8 CNP CNR1 CNTLN CNTN1 CNTN2 CNTN3 CNTNAP1 CNTNAP2 CNTRL COA3 COASY COBL COBLL1 COCH COG4 COG5 COG6 COG7 COIL COL13A1 COL17A1 COL18A1 COL1A1 COL1A2 COL27A1 COL3A1 COLGALT1 COMMD1 COMMD2 COPA COPB1 COPB2 COPE COPG1 COPG2 COPS2 COPS3 COPS4 COPS5 COPS6 COPS8 COPZ1 COQ10A COQ2 COQ8A CORO1B CORO1C CORO2A CORO7 CORO7-PAM16 COX15 COX4I1 COX5A COX6C CPAP CPEB1 CPEB3 CPLANE1 CPLX1 CPLX2 CPLX3 CPLX4 CPNE1 CPNE2 CPNE3 CPNE4 CPNE5 CPNE7 CPOX CPSF2 CPSF6 CPSF7 CPT1A CPT1C CPTP CPXCR1 CRABP2 CRAT CRBN CREB1 CREB3 CREB3L1 CREBBP CREM CRHR1 CRIM1 CRIP2 CRIPT CRK CRKL CRLS1 CRMP1 CRP CRTC2 CRX CRY1 CRY2 CRYAB CRYBB1 CRYL1 CRYM CS CSDE1 CSE1L CSF1 CSF3R CSGALNACT2 CSHL1 CSK CSMD2 CSNK1A1 CSNK1D CSNK1E CSNK1G1 CSNK1G2 CSNK1G3 CSNK2A1 CSNK2A2 CSNK2B CSRP1 CSRP2 CSTB CSTF1 CSTF2 CSTF2T CSTF3 CTAG1A CTAGE1 CTBP1 CTBP2 CTDNEP1 CTDP1 CTDSP1 CTH CTNNA1 CTNNA2 CTNNA3 CTNNAL1 CTNNB1 CTNNBIP1 CTNNBL1 CTNND1 CTNND2 CTPS1 CTSB CTSD CTSG CTSS CTTN CUBN CUEDC1 CUL1 CUL2 CUL3 CUL4A CUL4B CUL5 CUL7 CUTC CUX1 CUX2 CWC15 CWC22 CWF19L2 CXADR CXCL10 CXCL11 CXCL12 CXCL16 CXCL2 CXCR2 CXCR3 CXCR4 CXCR5 CXXC1 CXXC4 CYB5B CYB5D2 CYB5R1 CYB5R3 CYC1 CYCS CYFIP1 CYFIP2 CYLD CYP17A1 CYP1B1 CYP21A2 CYP24A1 CYP2B6 CYP2S1 CYP3A4 CYP51A1 CYREN CYSLTR2 CYSRT1 DAAM1 DAB1 DAB2 DAB2IP DACT1 DACT2 DACT3 DAD1 DAG1 DAO DAP3 DAPK1 DAPK2 DAPK3 DAPP1 DARS1 DAXX DAZAP1 DAZAP2 DBF4 DBF4B DBH DBI DBN1 DBNL DBP DBR1 DBT DCAF5 DCAF6 DCAF7 DCAKD DCC DCD DCDC1 DCN DCP1A DCP1B DCP2 DCPH1 DCPS DCTD DCTN1 DCTN2 DCTN3 DCTN4 DCTN5 DCUN1D5 DCX DCXR DDAH1 DDB1 DDI1 DDIT3 DDIT4 DDN DDOST DDR1 DDR2 DDX1 DDX11 DDX17 DDX19B DDX20 DDX21 DDX23 DDX27 DDX39A DDX39B DDX3X DDX42 DDX46 DDX47 DDX49 DDX5 DDX50 DDX54 DDX55 DDX6 DDX60L DECR1 DEFB123 DEGS1 DEGS2 DEK DENND1A DENND2A DENND4C DEPTOR DERL1 DERL2 DES DET1 DFFA DFFB DGAT1 DGCR6 DGCR8 DGKI DGKZ DGUOK DHCR24 DHCR7 DHFR DHPS DHRS2 DHRS7 DHRS7B DHRS9 DHX15 DHX16 DHX29 DHX30 DHX36 DHX40 DHX57 DHX9 DIAPH1 DIAPH2 DIAPH3 DIDO1 DIMT1 DIP2B DIPK1B DIPK2A DIRAS2 DIS3 DISC1 DISP1 DISP2 DIXDC1 DKC1 DKK1 DKK2 DKK3 DKKL1 DLAT DLC1 DLD DLG1 DLG2 DLG3 DLG4 DLG5 DLGAP1 DLGAP2 DLGAP3 DLGAP4 DLGAP5 DLK2 DLL1 DLST DLX2 DMAP1 DMC1 DMD DMPK DMRT1 DMTN DMXL2 DNAAF19 DNAAF2 DNAAF5 DNAAF9 DNAH11 DNAH17 DNAH2 DNAH5 DNAH7 DNAH9 DNAI2 DNAJA1 DNAJA2 DNAJA3 DNAJB1 DNAJB13 DNAJB5 DNAJB6 DNAJB8 DNAJC13 DNAJC16 DNAJC3 DNAJC5 DNAJC7 DNAJC8 DNAJC9 DNASE2B DNM1 DNM1L DNM2 DNM3 DNMT1 DNMT3A DNPEP DNTTIP1 DNTTIP2 DOC2B DOCK7 DOCK8 DOCK9 DOK1 DOT1L DPCD DPEP1 DPF1 DPF2 DPF3 DPH5 DPH6 DPM1 DPM3 DPP10 DPP3 DPP6 DPP7 DPP8 DPP9 DPPA4 DPYSL2 DPYSL3 DPYSL4 DQX1 DRAP1 DRC4 DRD1 DRD2 DRD3 DRD4 DRD5 DRG1 DRG2 DRP2 DSC1 DSC3 DSCC1 DSE DSG1 DSG2 DSP DST DSTN DSTYK DTNA DTNB DTNBP1 DTX2 DTYMK DUSP10 DUSP11 DUSP19 DUSP21 DUSP22 DUSP29 DUSP6 DUSP7 DUSP8 DUSP9 DUT DUX3 DUX4 DVL1 DVL2 DVL3 DYNC1H1 DYNC1I1 DYNC1I2 DYNC1LI1 DYNC1LI2 DYNLL1 DYNLL2 DYNLRB1 DYNLRB2 DYNLT1 DYNLT3 DYRK1A DYRK1B DYRK2 DYSF E2F1 E2F3 E2F4 E2F6 EAF1 EARS2 EBAG9 EBNA1BP2 EBP ECE1 ECHDC1 ECHS1 ECI1 ECM1 ECPAS ECT2 EDARADD EDC3 EDC4 EDDM3A EDEM1 EDEM2 EDEM3 EDIL3 EDNRB EEA1 EED EEF1A1 EEF1A2 EEF1B2 EEF1D EEF1E1 EEF1G EEF2 EEF2KMT EFEMP1 EFEMP2 EFHC2 EFHD2 EFNB1 EFNB2 EFNB3 EFR3A EFS EFTUD2 EGF EGFL6 EGFLAM EGFR EGLN2 EGLN3 EGR1 EHBP1 EHBP1L1 EHD1 EHD2 EHD4 EHHADH EHMT2 EID1 EIF1AD EIF1AX EIF1B EIF2A EIF2AK2 EIF2AK3 EIF2AK4 EIF2B1 EIF2B2 EIF2B3 EIF2B4 EIF2B5 EIF2S1 EIF2S2 EIF2S3 EIF3A EIF3B EIF3CL EIF3D EIF3E EIF3F EIF3G EIF3H EIF3I EIF3J EIF3K EIF3L EIF3M EIF4A1 EIF4A2 EIF4A3 EIF4B EIF4E EIF4E2 EIF4EBP1 EIF4G1 EIF4G2 EIF4H EIF5 EIF5A EIF5B EIF6 ELAC2 ELAVL1 ELF3 ELF5 ELFN2 ELK1 ELMOD3 ELOA ELOC ELP1 ELP2 ELP3 ELP4 EMC1 EMC8 EMD EMILIN1 EML4 ENAH ENKD1 ENKUR ENO1 ENO2 ENO3 ENPP1 ENPP2 ENPP3 ENSA ENTHD1 ENTPD7 ENTREP1 ENTREP3 EOGT EP300 EP400 EPAS1 EPB41 EPB41L1 EPB41L2 EPB41L3 EPB41L4B EPB41L5 EPCAM EPHA1 EPHA2 EPHA7 EPHB2 EPHX1 EPM2AIP1 EPN1 EPN2 EPN3 EPPK1 EPRS1 EPS15 EPS15L1 EPS8L1 EPS8L2 EPSTI1 ERBB2 ERBB3 ERBB4 ERBIN ERC1 ERC2 ERCC2 ERCC3 ERCC6 ERG ERG28 ERGIC1 ERGIC3 ERI1 ERLIN1 ERLIN2 ERMN ERMP1 ERO1A ERP29 ERP44 ESCO2 ESD ESPN ESR1 ESR2 ESRRA ESRRB ESRRG ESS2 ESX1 ESYT1 ESYT2 ETF1 ETFA ETFB ETNK2 ETS1 ETS2 ETV5 ETV6 EVPL EWSR1 EXOC1 EXOC2 EXOC3 EXOC4 EXOC5 EXOC6 EXOC6B EXOC7 EXOC8 EXOSC10 EXOSC4 EXOSC5 EXOSC9 EXT2 EXTL3 EYA1 EYA3 EYS EZH2 EZR F11R F2RL1 F8A1 FAAP24 FABP1 FABP3 FABP4 FABP5 FADD FADS1 FADS2 FAF1 FAF2 FAH FAM107A FAM110A FAM110C FAM114A1 FAM114A2 FAM117A FAM161A FAM161B FAM168A FAM168B FAM171B FAM174A FAM180A FAM184A FAM209A FAM219B FAM24B FAM3C FAM47B FAM50A FAM78B FAM81A FAM90A1 FAM91A1 FAM9A FAM9B FAM9C FANCA FANCC FANCD2 FANCE FANCF FANCG FANCI FANCM FAR1 FAR2 FARP1 FARSA FARSB FAS FASN FASTKD1 FASTKD4 FAU FBH1 FBL FBLN1 FBLN2 FBN1 FBP1 FBXL12 FBXL14 FBXL19 FBXL2 FBXL3 FBXL8 FBXO11 FBXO2 FBXO21 FBXO24 FBXO25 FBXO28 FBXO30 FBXO4 FBXO40 FBXO45 FBXO46 FBXO5 FBXO6 FBXO7 FBXW11 FBXW2 FBXW7 FCGR1A FCGR2A FCGR2B FCGR3A FCGRT FCHO1 FCHO2 FCHSD1 FCHSD2 FDFT1 FDPS FEN1 FER FER1L6 FERMT1 FERMT2 FEZ1 FEZF1 FGA FGB FGD4 FGD5 FGF1 FGF11 FGF12 FGF16 FGF17 FGF8 FGFR1 FGFRL1 FGR FH FHIP2B FHIT FHL2 FHOD1 FIS1 FKBP1A FKBP1B FKBP2 FKBP4 FKBP5 FKBP6 FKBP7 FKBP8 FKBP9 FLCN FLG FLG2 FLI1 FLII FLNA FLNB FLNC FLOT1 FLOT2 FLRT3 FLT1 FLT3 FLYWCH1 FMN1 FMNL2 FMNL3 FMOD FMR1 FN1 FN3K FNBP1L FNDC5 FOLH1 FOS FOXA2 FOXB1 FOXE1 FOXM1 FOXO1 FOXO3 FOXO4 FOXP3 FOXQ1 FOXRED2 FPR2 FRAS1 FRG1 FRMD5 FRMPD3 FRMPD4 FRRS1L FRS2 FSCN1 FSCN3 FSD1 FSD2 FTH1 FTL FTSJ1 FTSJ3 FUBP1 FUCA1 FUS FUT1 FXN FXR1 FXR2 FYN FZD1 FZD10 FZD2 FZD4 FZD5 FZD7 FZD8 FZR1 G2E3 G3BP1 G3BP2 GAA GAB1 GAB3 GABARAP GABARAPL1 GABARAPL2 GABBR1 GABBR2 GABRA1 GABRA3 GABRB1 GABRB3 GABRG2 GABRR1 GADD45A GADD45GIP1 GADL1 GAK GAL GALK1 GALNT10 GALNT12 GALNT6 GALNT7 GAN GANAB GAP43 GAPDH GAPVD1 GAR1 GARS1 GAS1 GAS2L1 GAS2L2 GAS2L3 GATA1 GATA4 GATAD1 GATAD2A GATAD2B GBA1 GBF1 GC GCAT GCDH GCG GCH1 GCLM GCN1 GCNT1 GCNT2 GCOM1 GDA GDF9 GDI1 GDI2 GDPD3 GEMIN4 GEMIN5 GEMIN8 GET3 GET4 GFAP GFER GFI1 GFI1B GFM1 GFPT1 GGA3 GGCT GGH GH1 GHDC GHITM GHRH GID8 GIGYF1 GIGYF2 GIMAP1 GIMAP5 GIMAP8 GINM1 GINS3 GIPC1 GIT1 GIT2 GJA1 GJD2 GLB1L2 GLI1 GLI2 GLI3 GLIS2 GLIS3 GLMN GLO1 GLOD4 GLP1R GLRB GLS GLS2 GLUD1 GLUL GLYCTK GLYR1 GM2A GMCL2 GMDS GMNN GMPPA GMPS GNA12 GNA13 GNA15 GNAI1 GNAI2 GNAI3 GNAL GNAO1 GNAQ GNAS GNAT2 GNAT3 GNAZ GNB1 GNB2 GNB3 GNB4 GNE GNG13 GNG2 GNG3 GNG7 GNL2 GNL3 GNL3L GNPAT GNPNAT1 GNPTAB GNPTG GNRH1 GNRHR GNS GOLGA2 GOLGA3 GOLGA5 GOLGA6L9 GOLGA8B GOLGB1 GOLIM4 GOLM1 GOLM2 GOLT1B GOPC GORASP2 GOSR1 GOSR2 GOT1 GOT2 GP1BB GP2 GP6 GPAM GPATCH11 GPATCH2 GPATCH2L GPBP1 GPBP1L1 GPC1 GPC2 GPC3 GPC4 GPC5 GPD1 GPD2 GPHRA GPI GPKOW GPM6A GPM6B GPNMB GPR137B GPR156 GPR161 GPR179 GPR37 GPR37L1 GPR63 GPR83 GPR88 GPRASP1 GPRASP2 GPRC5A GPRC5D GPRIN1 GPS1 GPSM1 GPSM2 GPX1 GPX4 GRAP2 GRB10 GRB2 GRB7 GREM2 GRHPR GRIA1 GRIA2 GRIA3 GRIA4 GRID2 GRIK1 GRIK2 GRIK4 GRIK5 GRIN1 GRIN2A GRIN2B GRIN2C GRIN2D GRIP1 GRIP2 GRIPAP1 GRK1 GRK2 GRK4 GRK5 GRK6 GRM1 GRM2 GRM3 GRM4 GRM5 GRM6 GRM7 GRM8 GRN GRPEL1 GRPR GRXCR1 GSDMA GSG1L GSK3A GSK3B GSN GSPT1 GSS GSTM1 GSTM2 GSTM3 GSTP1 GSX1 GTF2A1 GTF2B GTF2E2 GTF2F1 GTF2H2 GTF2H3 GTF2H5 GTF2I GTF2IRD1 GTF3C1 GTF3C2 GTF3C3 GTF3C4 GTF3C5 GTPBP1 HPF1 HROB HSP90AA1 HYCC1 HYCC2 IHO1 INAVA JHY KASH5 KIAA1217 KRIT1 LRATD2 LTAP1 MAP1B METTL13 MIA2 MICOS13 MINDY3 MRTO4 MSH5 MT-ATP6 MT-ATP8 MT-CO2 NCAN NCBP3 NIBAN2 NIPSNAP2 NR1I4 NTMT1 NTPCR ODAD1 ODAD3 OSTC PALM2AKAP2 PDCD6IP PIGQ POPDC1 PPM1F PRXL2C PSME3IP1 RACK1 RBIS RIGI RLIG1 RTL8C RTRAF SACK1B SACK1H SAXO5 SGF29 SHFL SINHCAF SLX9 SPRING1 TAFA2 TAFA3 TAFA4 TAFA5 TAMALIN TASOR TASOR2 TENT5C TIMM21 TIMM29 TLCD3B TLE5 TRIR TRMO TSLIG3A TSLIG3B TSPOAP1 UTP4 VPS50 WASHC3 WHRN
